Gene lists read by software from the paper's tables and supplementary files (Rummagene). Names were converted to human gene symbols, whatever the organism studied; row order is not kept.

Genes (1971): PTK2B, ASH1L, TRAPPC9, PHF21A, PET100, RFTN1, SEC11A, CCNL1, EMC3, SLC38A9, TXK, PWP1, CBX1, CCL5, SNRNP200, LPIN1, YEATS2, PSMD8, DESI1, LTAP1, SLMAP, YPEL5, ETF1, PLEK, XRCC5, ELP3, PRKAR2A, KIF13B, ME2, KCNAB2, BOD1L1, ERCC3, ATG16L2, SLC35D1, TERF2IP, MYO5A, GLMN, MOB1A, ISCU, ARID4A, NDFIP2, XRCC4, ARL13B, TMEM131L, TP53BP1, FNBP4, RBX1, GBP1, BAZ1A, ESYT1, ATP2B1, SMARCC1, KPNA1, RAD23A, PPP2R5E, CCND2, SUGP2, PSMA3, BABAM2, RSRC2, AGPS, CWC15, BTG1, TNFRSF1A, TZMP1, STUB1, TNIP3, PPP1R21, STRN, CENPF, FOXP3, PHF1, MAP4K2, PITHD1, GEM, NSFL1C, NDRG1, MAP3K8, EIF3E, MRPL13, GPATCH4, CHIC2, INPP1, CPSF2, PWWP2A, ZNF431, RNF121, CCR7, CTSW, TIAM1, BTF3L4, DNMT3A, ITGB1, REC8, NLRP1, TFG, DENR, SHISA5, RASSF3, PTPN1, RPL18, VCF1, TMCO1, AMMECR1, LRRC28, B4GALT4, GSS, MATK, MRPS18B, PCNX1, RILPL2, TP53INP1, MGP, MGME1, PTPRJ, CPPED1, LRRN3, ERGIC3, MAPK13, DCK, NINJ2, NAT9, GUSB, CAMLG, C21orf91, PSMB2, COPG1, SEC23B, CDKN1B, LRRFIP1, DAPP1, SLC25A24, SOS1, UBA2, CD40LG, PBX4, TNFRSF18, CXCL13, PFKFB3, MCM3AP, GPBP1, MBTD1, TSPO, EIF4B, TMED2, RAP1A, GSK3B, HINT1, ERP44, COX5A, RPF1, RNASET2, ATP6V0B, CCL4, PPP6R2, WRN, SVIP, SRRM1, ADA2, CD48, AFF4, PTP4A2, TMEM248, MBD5, ANKRA2, SNRNP27, SLC35H1, PATL2, RPL28, TXNL4A, FCMR, TNFRSF1B, VAMP8, IQCB1, SSH1, RAPGEF1, UQCRC2, FCER1G, PYROXD1, CUL9, ARL3, LARP4, ERCC6L2, GAB3, MRPL39, TSPAN5, PGAM1, PDE4D, PHF11, EIF3J, COX18, UCP2, TMEM106B, DYNC1H1, MICAL2, TTBK2, PPP4C, LST1, MFAP1, EEF2, HACL1, HAVCR2, CCDC91, PCSK7, KMT2A, BMAL1, MRPS18C, CCL3L1, MX2, SLC14A1, GALNT11, TXNIP, HERC5, GLG1, IL15, PLGRKT, GPR180, IFT25, ADGRE5, JKAMP, MED28, ANXA6, CD82, NR3C1, ZNF143, NSMCE1, VHL, ZNRF1, GPR132, TMEM9B, BBIP1, ZNF276, CDC5L, TMEM126B, ARL2BP, NDUFA1, NMRAL1, NUP93, CFAP97, SCP2, NCOA7, RNFT1, RETREG1, NUP155, EEF1D, NUMB, RPS19, POLH, GPR65, LARP7, EXOSC8, BTLA, KPNB1, POFUT4, RNASEH2B, FARS2, CYBA, SMCO4, TMEM128, AKR1A1, TNKS2, USP20, BCL11B, KIZ, MTPN, RASA3, MAPK1IP1L, NBR1, TARDBP, TYW5, DYRK1A, ABCB1, WHRN, SF3B6, CHCHD1, NDUFS1, DPP7, RNF181, PPP6R3, ITGB1BP1, GART, GLB1, ZEB2, RSBN1L, ARPC1B, GRAMD4, USP34, TP53BP2, CSNK1G2, RUBCN, TSPAN17, SFI1, BBLN, BHLHE40, TBC1D4, GHITM, NCOA5, CEACAM6, RPA2, ACTR2, LITAF, LAMC2, RAC2, TMEM33, YJU2B, POSTN, EED, POU2F2, ARF4, DAD1, HNRNPDL, LPXN, RCOR3, PDS5A, PIH1D1, L3MBTL3, DMXL1, EMSY, NDFIP1, SLC6A6, THUMPD2, TCF20, STAT1, CMTM8, SCYL2, RPL37A, PPP3CA, SYTL1, ZC3H18, RGCC, C19orf12, MFHAS1, HELQ, SLC60A2, LSM7, RPS6KA1, MEF2A, RNF220, ZNF253, DDB2, TSPYL2, RBBP6, SAMM50, GNLY, HIVEP1, RBM28, REV1, HSP90AA1, SKA2, ORMDL3, YWHAQ, PTPN4, RPL36A, TAX1BP1, PHF20, SLBP, ZNF451, ACVR1, USP47, PPIL3, TRNAU1AP, TMEM71, ZNF430, PRKX, FBXO4, RHOG, ARRB2, CSGALNACT1, HYCC2, SOCS1, GLIPR1, AP1G1, ETV6, HEATR5B, IFT27, RPS3, SPINK2, SPG21, SLC7A6, IRF2, JAZF1, CDK17, DNAJA1, TMEM116, SLC9A8, CLASRP, TNFRSF4, PAPOLA, EP400, NCOR2, STOM, TERF1, LIMK1, AGFG2, SEC13, STARD3NL, TNPO3, STIM1, ZMYM5, NIN, SQSTM1, CCS, AP3B1, CDYL, SPARC, TGIF1, NDUFS5, RNASEH2C, VPS37A, GPR155, DDX60, NCKAP1L, EOMES, YIPF5, SNRPC, SNRNP70, PTPN9, HLA-DQB1, SNX1, BZW1, TXNRD1, FAM162A, AP5Z1, RPL7A, TSC22D2, TADA3, TAPBP, CD58, ERICH1, GNL3, TANK, CLEC7A, LTBP4, PSMC4, PPTC7, PMVK, PLEKHF1, CDC42SE1, KIAA0586, DYNLT1, FBXW4, TXNDC9, HSPE1, IL32, BTN3A2, PDCD10, TRAPPC12, PIGX, RRP15, DMAC1, ODF2, PLEKHA2, CARD11, CDC25B, ZNF680, SNRK, NUP88, CAPZA2, TNFRSF10A, SH2D2A, CARS2, RGS13, RPL18A, LCMT1, C14orf119, DCTD, CLDND1, AP3D1, N4BP2L1, GFI1, LENG8, LYRM4, MICU2, HDAC7, CDC16, RALA, STK24, ATP6V1G1, ANKRD13A, PCID2, ERBIN, DNAJC10, INS, PRKCSH, MBD2, SYTL2, S100A11, THOC7, PDCD2, RUVBL1, RAB2A, NRBP1, ANAPC11, SUPT16H, COPB1, RBM39, THOC5, EXOSC7, LMNB1, CWC25, MTR, KIN, SS18L2, LSM1, WDR1, G3BP2, UBB, VPS26A, ANAPC7, TRMT112, NDUFB9, DIS3L, XIAP, CDK5RAP1, SHOC2, YTHDC2, RNMT, NCOA2, ARFGEF1, INTS7, SPCS2, DHRSX, FMR1, MPHOSPH8, DLGAP4, IDH3G, SEC23IP, AIF1, MCF2L2, CALR, PPP1CA, SUN2, MUCL3, CLYBL, MGAT5, APOL6, IGBP1, SELL, RNF11, SEC24A, RPL6, YWHAZ, XRN2, VBP1, GOLGA8B, TINF2, GMPS, PGC, TUBD1, RPL7L1, ATP10D, DLST, SDCBP, PUS7L, BUD23, ANKRD11, RPL38, TMEM267, ATXN7L1, SUSD6, ANKRD36, ACSL1, SEC24D, RSL1D1, ZHX2, UHRF2, USP14, PIKFYVE, HP1BP3, MRPL21, IPO5, BECN1, XPNPEP1, SLC25A12, SLC25A46, TES, RPLP2, CERS5, PAK2, RBBP5, CCNI, CHLSN, HTATIP2, FKBP15, ANKRD49, ATM, NUP133, JMY, PRKCB, RBL1, USP8, SGTB, RPL39, ZFC3H1, SERPINB9, ANKIB1, SIRT3, XRRA1, UTP14A, FYB1, SLC20A1, DYNC1LI1, KLRB1, PPA1, METTL8, PRKCA, DOK2, ZNF292, NBN, PIK3CG, CDC73, UBE2J1, CRY1, RACK1, GNAI3, IWS1, HAX1, SKAP2, EHBP1, AKNA, BDP1, PSMG2, HLA-DRB5, ELOVL6, CERS4, ORC2, MCTS1, SLC15A4, KDSR, LYRM7, SYTL3, POLR2B, HPS1, TIAL1, ARHGEF7, CLTC, IDH3B, DENND2D, KDM4C, SAT1, ATP5F1B, FUT8, DBI, GBP2, CWF19L2, SIAH2, GLCCI1, ALG12, FABP5, MRPL1, CCDC88C, SKAP1, TM2D1, NOAZFP, TGFBR3, STAT5A, BANP, DCAF13, ID2, BCL2, CHMP5, MAP7D3, ARHGAP17, ATP6V1A, HERC1, JAK1, DHX9, RGS14, COL4A2, MXD1, USP3, CD300A, DPY30, NDUFB10, UBTF, SRPK1, FBXO42, EZR, AKAP8, MBNL1, LAG3, CHN1, ALG13, SMAD2, IFI27, ARCN1, MAP1LC3B, UBAP1, ATP2A3, CERK, DCXR, EPB41, WDR82, CASP3, HOPX, SRSF4, ECHDC1, FAF1, CD55, ITGA1, EIF2A, RASSF1, BPTF, COX7A2, EIF3K, PBXIP1, PSMA5, TSHZ2, NCBP2, PON2, OGT, SRSF2, PSMB1, ATP8B4, BICDL1, RCHY1, MFNG, PPA2, ARHGEF6, CCDC12, SLC3A2, STAG1, FOSL2, MAN1A1, SLFN12L, BATF, CTBP1, MAPKAPK3, CCDC88A, TAGLN2, CD200R1, CAP1, EFTUD2, CNOT1, CNIH4, TMED5, SLC7A5, KATNA1, SCML1, PREX1, VILL, MAML1, PSMD4, RPIA, GON4L, OCIAD2, EHD1, NCOR1, RABAC1, ICOS, LAMTOR5, ASPSCR1, BCL7C, BUB3, ATXN10, RBCK1, YIPF4, LCP2, ADGRG1, DDX6, RMP64, NIPAL3, KMT2E, DNM2, DBF4, SLFN5, ATG12, KIF3A, CSNK1G3, AZIN1, SNRPB, NAPRT, WDR74, IL12RB1, ARID3A, POLR2A, RAB9A, PRKDC, PLCG2, PRPS2, NCR1, ATP5F1D, ZC3H8, NT5C3A, VPS26B, RPLP0, PMCH, CHORDC1, LY96, FBXL4, SH3BGRL3, HNRNPA1, GRIPAP1, SOD1, PSMD1, GPX4, UFL1, SSR2, MTM1, RBM5, USP39, DGKZ, STK38L, SLTM, NBAS, AVL9, SEM1, MIOS, LNPEP, BLOC1S2, SLCO3A1, CSK, KIR3DL2, TMEM273, STRAP, CD244, CCDC28A, SSBP4, TMEM258, DIAPH1, SRSF3, SCAF11, TMED8, LASP1, SMG6, RBM26, CEMIP2, WAPL, UBR1, TYW3, UTP18, NSMCE2, SF3B2, USPL1, DDIT4, TUBB, DUSP11, TCTN3, ARMC10, VPS37B, ADD3, ATG3, BRK1, SYNRG, ACIN1, NKG7, ZNF611, SGMS1, CACYBP, SYAP1, MBP, MTDH, RINL, HNRNPUL1, MRPL52, UGDH, SRSF10, URM1, PRDM1, COPS4, CHST11, CCNDBP1, TTC39C, HUWE1, ARRDC2, MNAT1, DNAJA4, NMT1, GRK2, PMPCB, HNRNPR, TBXAS1, PRKCH, HSPA8, PPP2R5A, NRF1, CCDC90B, RIF1, UBE2I, COG5, KCTD20, HNRNPA2B1, SNRPD1, PGK1, PRR14L, RPS4X, SECISBP2L, MCM9, NPM1, ZFP36, HIVEP3, TULP4, JAML, DDX18, TCHP, IFNGR1, TIMM17A, DDX21, AP3M1, ZFP14, MSN, CCL4L2, EDEM3, NDUFS3, CTLA4, RECQL, NABP1, B3GAT3, PARP4, UFC1, PIGL, C19orf53, LSM5, DUSP16, ADPGK, YY1, PAPOLG, ABCB7, FXYD5, PPIL4, RGS16, SURF4, ZEB1, EIF5B, LSM4, FNTA, KPNA3, PLXDC1, DDB1, CPSF7, ST8SIA4, PCNX2, PYHIN1, DHX30, TMEM181, P4HA1, CHD2, DAXX, RNF126, EIF3M, DKK3, VCP, TBC1D5, DENND6A, SPAG7, SIDT1, UBE2V2, TCTA, EIF2AK2, CLDN18, NDRG3, MCUB, TMEM200A, PPP1R18, ZFAND6, NSF, CEP170, RNF114, FLT1, EIF3L, HADH, TFF1, GZMB, TIMP1, SST, SARDH, ORC4, LETMD1, RGS2, ALKBH5, MAPK8IP3, ARPC2, ATOX1, LYPLA1, TOX2, CEPT1, SIKE1, PDE6D, PAICS, TMEM50B, UTP6, METTL4, CRACR2A, EZH2, SLC30A7, SGF29, TECPR1, QTGAL, PSMD13, HADHB, EIF2B1, WDR70, ERP29, CDK8, SMC3, OAZ1, PBRM1, RPL36AL, DDX1, BLOC1S1, GTF2E2, CCDC97, RHEB, ACYP2, ANKRD44, ABHD13, TMEM242, NNT, GALNT1, ALDH9A1, ATP6V0E1, ACSL4, RPS2, HSPA9, ZFP36L2, NMI, RAB1B, BTAF1, SP110, SUSD3, KLC1, TMEM123, PAIP2, COMMD4, EEFSEC, MT2A, NDUFAF2, PSMB9, EMC2, UBR3, CENPC, ATP8B2, RMC1, UBP1, ELMO1, SUPT3H, HDDC2, CD3D, PAXX, CLEC2B, MPPE1, SLC25A25, PARP15, KGD4, DLG1, MEAF6, SRGN, CDK5RAP2, RPL23, ZNFX1, CASP1, CLPX, RPS9, PFDN2, STAG2, DDRGK1, DNAJC2, PQBP1, EMG1, IGFBP4, MAPK1, CNIH1, RAP1GDS1, UPP1, STAM2, GADD45B, IGFBP2, CLTB, SLC7A6OS, LEMD2, MRPS27, RTCA, NR1D2, PRDX5, IRF3, PDE4A, PTGES3, LDHA, GNG2, CYP2R1, TOPBP1, MECP2, LSM14A, PFDN1, NDUFS2, CDIP1, UTS2, FAAP20, TRAPPC13, DERL1, PI4KB, FAM204A, C6orf89, KLRC1, HIKESHI, RASAL3, KDM2A, SEC23A, GBF1, TNIK, ERGIC2, PKN1, GBE1, BSG, ERLEC1, EXOC4, VPS13B, DNAJC3, DNAJB6, DYNC1I2, FOXJ3, RNF213, TAF1B, PIBF1, CEP78, ADAM10, RPL27, DCTN4, TRAM1, GLUD1, AP3S1, ZCCHC7, AUP1, DDHD1, SMARCA2, DCAF7, MAGOH, PDIA6, EEF1B2, CAMK4, CEP135, TUBA4A, USP1, PPWD1, IFI6, PPP1R16B, PRKAA1, CST7, TOR1B, NDUFC2, PTBP2, ETS1, ARL6IP4, PTPRC, LCORL, WIPI2, EIF3H, F2R, NACA, FLT3LG, RUNX2, SYNJ2, CAPZB, GPANK1, LRP10, WSB1, CCDC69, MRPL47, WNK1, KLRF1, PIGB, EXOC5, MRPL48, MGRN1, CHTOP, NSUN6, ITGB2, CAPN8, BRF1, PSMD12, MRPS31, RGS19, PNPT1, MAP4K5, CMIP, KLHL24, TYK2, FAM133B, PARN, FBL, PSMB3, DENND4C, RSRC1, BTN3A1, EPG5, ARHGAP10, DOCK2, CPNE2, PCGF5, NDUFA12, C9orf78, TLE1, SAE1, LGALS1, PSME4, CDK7, TMEM165, PASK, TPP2, TRIM38, COPB2, RAB11A, UBXN1, HSF1, RTF1, CREBL2, ZNF236, PSMB4, CCL3, BTBD10, HS3ST3B1, MCM6, ZRSR2, TRIM33, QTMAN, ABL1, SCAMP3, EIF3G, CALU, SASH3, INO80E, PIK3R1, PPIP5K2, GYG1, SIPA1L1, SPPL2A, ATG13, PANK2, POLR2J, NCALD, NUB1, PHACTR2, SERBP1, LRIF1, MAP3K14, COL6A2, RGS1, MRPS21, ARHGDIA, ATIC, TENT5C, DOCK11, ANTXR2, PHF12, RIPK1, DTD1, DMTF1, YARS2, CFAP20, CDC50A, SRRT, COX4I1, SPG11, LRRFIP2, CD3G, UBA6, BICD1, RBM38, DIS3, SMAP1, UBE4B, NCAM1, MRPS33, KLHL20, RPN1, SPTAN1, HADHA, UBALD2, PCNP, NUCLEOLIN, HPGD, GOLGA4, PSMA7, CUL5, RUNX1, GOLT1B, RCN2, PPME1, MZT2B, SPIDR, UBC, MRTO4, COPS3, FAS, RBSN, TIPRL, ZC3H6, HMBOX1, SKI, DAPK2, RAB5A, AKAP11, BRD1, ANKRD55, SLU7, SERINC1, REST, HSPA4, SPSB1, HLA-DRA, TGS1, KRAS, HLA-B, LAMB3, SLAMF6, BCL6, NDUFB4, BCLAF1, SMC1A, KHDRBS1, FBXO7, GATA3, SFT2D1, CRTAM, MRPL43, FDPS, CDC40, COX8A, SF3B1, TMEM154, SNX2, CDK13, BARD1, MTMR6, STK39, AATF, DNAJC7, MR1, WDR43, NT5C, SMC2, KAT5, IFI44, PLAA, NDUFA6, MAP3K7, ANAPC4, SH3GLB1, WBP11, KLHL42, INTS10, TMBIM1, RIPK2, ILF2, SCYL1, CAMK1, NUS1, XAF1, VIRMA, PRMT1, PPP4R3A, THADA, CORO1A, ING4, KIAA1143, ELP5, SEC11C, GCH1, ZNF706, HMGCS1, RNF149, PIM2, MMS19, CAPN2, CCDC152, CNST, DNM1L, IL2RA, CEP350, DENND6B, OSTC, C1orf35, PHF20L1, SAR1B, LMCD1, EZH1, ARAF, ARMC1, ARMH1, TIMP3, EIF2B3, CPD, YWHAG, EIF4E2, IBTK, DPEP2, BCAP31, USP4, TPR, SAFB, STK10, TNIP2, TRIP12, WIPF1, ANKRD28, IQGAP1, GPCPD1, PSME2, FANK1, NAP1L4, VAPB, EPS15L1, WDR75, AGO2, UQCC6, ZDHHC7, TVP23B, SCAF4, SREBF2, TMEM204, CHMP2A, DDX60L, MARK3, RNF138, STAT6, YBX1, QRICH1, ADAM19, NSD2, FUNDC2, SPCS3, SLC38A1, CCT7, FIS1, FAM117A, SLC25A17, TAOK3, FXR1, ANGEL2, ARHGAP25, ABL2, DGKD, TTC39B, TTN, SMARCAD1, RBM8A, AP2S1, JAK2, IL10RA, LAYN, TRA2A, TTC1, GMEB1, NFRKB, PHACTR4, PGLS, CLTA, PEX2, METTL9, EIF1AY, IMPDH2, NDUFA3, ARFRP1, TOX4, MPHOSPH9, PARP1, DDX50, MIS18BP1, NMT2, UBE2L6, CCNL2, ADIPOR2, TRAPPC3, GATAD2B, RAB27A, LSM2, TRAFD1, MTRFR, CNOT11, KLHL28, AHI1, CTSC, PHPT1, SNAI3, RPAP2, LSM6, BTF3, UGGT1, ACTG1, CDS2, RPS27L, IQSEC1, HECA, RYBP, SLAMF7, YLPM1, DERL2, MFSD8, B4GALT5, CD37, TAF3, PFDN6, C3AR1, CRIP1, EHMT1, APOBEC3H, IRF1, P2RY10, GXYLT1, SF3A3, CCDC25, STRBP, USP15, FLVCR1, GRB2, SLC16A1, BLTP3B, SENP7, IL27RA, INPP5K, LAMTOR4, OFD1, NDUFB2, GFOD1, ANKRD26, CD74, ATP5PD, PRELID1, NCR3, GPRC5A, RAB6A, TGDS, CSNK2B, CYP20A1, NDUFB7, RPL19, STAU2, SKIL, PPM1A, CAMK1D, RNF14, PNRC2, MVB12B, SFPQ, KIF5B, CNOT2, HACD4, RBPJ, TPK1, C1D, CIRSR, MCUR1, SUMO3, ZNF683, RPS21, INPP4A, CD44, LEPROTL1, SMCHD1, CENPK, FAM3C, ATP6V1H, ARID5B, UBLCP1, DFFA, TMIGD2, MRPL33, GMIP, GNAI2, EEF1AKMT1, HIBCH, RPA3, DUSP2, PPP2R3C, GPAT4, REEP5, KDM5A, RAB35, RASSF5, LAIR1, DCAF12, MTO1, UNC13D, ARB2A, RAB3GAP1, ZNF12, IL17RA, KPNA4, TRMU, TRPS1, ANAPC5, SYPL1, STAT2, CYB5B, AP4E1, MZT2A, PRKRIP1, FKBP3, FAM91A1, RPL22L1, BRWD1, PNN, VDAC3, EMP1, ARK2N, USP24, PSIP1, ATAD5, UBL3, CLSTN3, ACOT9, UBASH3A, SLC46A3, SLA2, PPM1K, AFAP1, RSL24D1, NSRP1, ELK3, ANKRD37, FBLN7, DCPS, SETD2, RPL10, DPM3, TIMM13, GPBP1L1, GORASP2, MAP2K2, RANBP9, CCT2, CDC37L1, CNBP, NDUFAB1, SRBD1, ANKH, RBM25, HMG20A, MANBA, SF3B3, CEP295, SND1, RNF111, RFWD3, BIN1, FDFT1, FBXW7, NUP98, PARVB, CCM2, MCCC2, BLMH, TENT2, ATP13A3, PLPP1, BBS7, TRAPPC11, BAX, CDC27, TTC9C, PIK3CD, EML4, PRKAG2, HLA-DMA, KLF7, PPP2R2A, COL3A1, CD8B, BIRC3, CYB5R4, SNU13, IL6R, TRAT1, AFAP1L2, SENP2, RPP38, VCPKMT, HNRNPF, NSUN3, PGM1, COQ4, XPO1, CMSS1, SLC30A5, ANKRD27, AP3M2, UPF3A, ELL, TSPAN14, G2E3, ABI3, PPP4R1, PPP1R12A, PARP14, IK, ATP8A1, GTF3C6, NAP1L1, FGFR1OP2, SNRPA1, ADPRM, TMEM147, PSTPIP2, IKBKE, TBP, BBS4, CCDC57, RPL30, STK4, CBLB, NSA2, TANGO6, HSP90AB1, TMEM156, GSDMD, GZMM, SHARPIN, SIGIRR, NOSIP, MRPL20, ITGA5, GIGYF2, SQLE, RASGRP2, PEX11B, ITFG1, RNF168, OGA, ATP11B, MFF, MAP4K1, RBM42, DOCK10, RC3H2, VCPIP1, CASP4, NLRC3, DUOX2, PSMC1, PKM, CBL, PIK3IP1, FASTK, HLA-A, ASB2, IFNAR1, ZNF407, IAH1, ROMO1, HTATSF1, DIAPH2, ETFB, TPM2, UBR5, SCFD1, TKT, ATXN1, ARHGAP26, FNBP1, NASP, KMT5B, MYL6, SESN3, VDR, KAT6B, CCNK, MAPKAPK2, RRP1B, ATP5PF, ABI1, TBC1D15, CABIN1, TXNDC11, NFX1, CD84, ZBTB2, LTB, METAP2, ASF1A, SHISAL2A, SFMBT1, PPIG, WDR48, ZNF146, ZC3H15, MS4A6A, PTGER4, MAT2B, DR1, RPL4, NELFA, TTC14, PITPNC1, POLE4, DNAAF2, DEGS1, BAIAP2L1, SP3, ARL4C, PLVAP, CHD6, SLIRP, HCLS1, NUP50, ENO1, IL4I1, TFDP1, EIF2S1, GGA3, RNF145, SCRN2, XRN1, ATF1, LYST, AHSA1, EIF4G1, RTRAF, TSPAN32, FKBP8, GOPC, SP4, TRIM22, SPPL3, ACTR3, PPP2R2D, SRGAP2, SPEN, CSF1, RAD21, PTPN12, MORF4L1, SBDS, RBM10, KLRD1, DIP2A, POLR2F, RNF146, TCOF1, TNFRSF9, ZFP36L1, IFI35, ARFGAP3, CD47, VPS36, TRPV2, FBXO32, ARHGEF1, ATG7, IKBIP, HSP90B1, METTL3, SPTLC2, PPFIA1, PMS1, TRPM7, TXNL1, TRMT2B, MARK2, LIX1L, GTF2A1, APRT, DNAJC17, RPS12, TPGS2, SMYD3, LCN2, SIN3A, MRPS16, FCGBP, SAFB2, PITPNA, ATG2A, TATDN3, KCNN4, CYFIP2, IP6K2, KTN1, FYCO1, CDC37, GNPTAB, NUCB2, RBMS1, MACF1, CASC3, MVD, MRE11, GIMAP7, BRD10, GTF3A, ST3GAL2, SHKBP1, NCBP3, LCP1, RAB10, GZMA, LUZP1, ATF6, PRPF40A, NUDT2, SREK1IP1, GFM1, MYLIP, GSDMB, SH2D1B, MCMBP, IKZF2, TPST2, TENT4A, TFPT, AK2, PUM3, APOL3, FERMT3, ASMTL, APBB1IP, ADH5, TRIM56, CSGALNACT2, MCM3, GOLGA5, GLE1, CEACAM21, UFD1, TRAPPC2, ADAMTS6, POC5, PYGB, SART3, ARID2, SMARCE1, YAF2, MAL, ATP5MF, LAP3, EXT2, POLR3E, FIBP, USP12, ITGA2, GTPBP6, JUN, SMG5, RFC1, CCNC, SUZ12, RBMX, ARLN, DDX46, SNRPD2, PTAR1, MRPS10, HDLBP, TRIM27, MYBL1, PPP4R3B, ITGB7, SLA, SSH2, INTS4, PHKB, REEP3, RAB8A, ATF7IP2, MDH2, NDUFS6, CLIP1, UBE2G2, VNN2, ARF1, ST3GAL1, FHL2, SNF8, ATAD2, TOR1AIP1, HPCAL1, LPIN2, MRPS7, THOC1, SLC39A11, MGLL, ZNF331
Column: mmc2.xlsx-CD8_cytotoxic_1_driver_gene-Unnamed_0; mmc2.xlsx-CD8_cytotoxic_2_driver_gene-Unnamed_0; mmc2.xlsx-CD8_Memory_1_driver_gene-Unnamed_0; mmc2.xlsx-CD8_Memory_2_driver_gene-Unnamed_0; mmc2.xlsx-CD8_exhausted_1_driver_gene-Unnamed_0; and 1 more
Caption: driver genes corresponding to each of these subsets were generated and are provided as **Table S1**  Table S1. Table of genes driving the velocity profiles of cytotoxic, memory and exhausted T cells, related to Figure 3; see also Figure S1Since the velocity subpopulations are based on the velocity profile and not gene expression, we cannot provide differentially expressed genes. We however can provide the driver genes for each of these subpopulations. These driver genes have an upregulated splicing ratio and are responsible for the velocity subpopulations. They are provided as a supplementary table 1 with their associated correlation, p value, corrected p value and the 95% confidence interval for the correlation statistic

Genes (291): PIK3CD, UBC, RPLP0, APOBEC3H, VDR, RPS9, CAMK1, MATK, RPL28, YPEL5, SOD1, MGP, DNAJA1, IFI44, RPS3, KLRC1, PLXDC1, TBC1D4, FCER1G, CD40LG, PIM2, RGCC, AFAP1L2, FOXP3, NDFIP1, TNFRSF4, TMEM123, PTPN12, FAM3C, IL2RA, TRAT1, PLEK, EEF2, ANKRD55, MRPL20, CD3G, CD84, DBI, PAXX, HOPX, SCML1, ZNF683, TSHZ2, RAB9A, KCNAB2, KLRD1, NR3C1, UBE4B, AIF1, IFNGR1, F2R, TXK, GYG1, RACK1, TAGLN2, CCNL2, IFI6, RPL6, HAVCR2, CLDN18, CTLA4, TLE1, DUOX2, KLRB1, PLEKHF1, PLPP1, MAL, LRRN3, MX2, EIF3G, NAP1L1, THADA, NSMCE1, NACA, TMIGD2, NCR1, SLAMF7, KLRF1, ADD3, CST7, IGFBP2, GZMB, TGFBR3, ITGA1, HSP90AA1, CTSW, SMCO4, CXCL13, NCAM1, SELL, RPLP2, KCNN4, CD8B, ACOT9, CACYBP, NKG7, DOK2, CD82, CCR7, GFOD1, PIK3R1, AHI1, LGALS1, CD74, FBXO32, POSTN, TTN, HSP90AB1, GNLY, HSPA8, RPL38, TIMP3, HLA-DRA, IFI27, CD44, JUN, DNAJA4, IGFBP4, NAP1L4, DUSP2, UBB, RPL18, CNIH1, EOMES, CD3D, GEM, GZMM, DYNC1I2, UTS2, SPINK2, INS, CLEC2B, TNFRSF1B, SH2D1B, PRDM1, PGC, ITGB2, TMEM154, IL4I1, MS4A6A, MCUB, ABI3, SPARC, HSPE1, GNPTAB, FANK1, TXNIP, PSME2, NUCB2, LAYN, GPRC5A, SEC11C, FBLN7, ZFP36L2, CSGALNACT1, HLA-DQB1, UCP2, MT2A, PON2, ELK3, SAT1, CSF1, RPS21, TNFRSF9, ADGRE5, LAMB3, PYHIN1, CMTM8, LY96, DKK3, JAML, PLCG2, MUCL3, GLIPR1, CLEC7A, BHLHE40, HPGD, CORO1A, HTATIP2, CCL3L1, ENO1, ACTG1, RGS13, RPS2, RNF213, CAPN8, IL6R, XAF1, ICOS, PBXIP1, HLA-DRB5, CENPF, FYB1, FLT3LG, COX8A, PIK3IP1, ARID5B, ID2, ADGRG1, FCMR, MAPK1, LAIR1, CCL5, ARL3, GATA3, RPL30, RPL4, COL6A2, NCR3, INPP1, BTG1, RGS16, ADAMTS6, CD300A, UBE2L6, PCID2, CD244, RASGRP2, BTLA, TMEM273, TGIF1, CRIP1, FABP5, LMCD1, RBPJ, NDFIP2, CRTAM, CHN1, HERC5, DAPK2, DUSP16, TNIP3, LAG3, DENND6B, BIRC3, RPL23, ISCU, CHORDC1, FXYD5, SERPINB9, CEP78, LCP1, ASB2, MYL6, ABCB1, CPNE2, RGS2, SRGN, DAPP1, FAAP20, TNFRSF18, GIMAP7, LYST, SKI, ZNF331, C3AR1, CCL3, LAMC2, EIF1AY, CCL4L2, ATP8B4, CYBA, KIR3DL2, NOSIP, ITGA2, NDUFB2, SLA2, LCN2, ZFP36, SLA, TBXAS1, SPSB1, AP3S1, LDHA, IL10RA, PMCH, TOX2, TPST2, PLVAP, COL3A1, GZMA, CEACAM6, RPL36A, FLT1, GPR65, RNASET2, LST1, SESN3, LITAF, BAIAP2L1, TFF1
Column: mmc3.csv--Genes
Caption: dysfunctional states were obtained from their Sorted velocity fit likelihood and is provided as **Table S2**  Table S2. A table of the top 300 genes driving velocity profiles, related to Figure 2A table of top 300 driver genes driving the bifurcation of velocity profiles into functional and dysfunctional states as obtained from the Sorted velocity fit likelihood

Paper: PMC10034436
